Paper: PMC12287986
Gene lists read by software from the paper's tables and supplementary files (Rummagene). Names were converted to human gene symbols, whatever the organism studied; row order is not kept.

Column: EJE-29-613.nxml-TABLE_1-Question
Genes (9): SP1, SP2, SP3, SP4, SP5, SP6, SP7, SP8, SP9
